Paper: PMC8895763
Source: Rummagene, which extracts columns of genes from supplementary tables. Genes are given as human symbols even where the study used another organism, and not in the table's order.

Column: 12879_2022_7027_MOESM1_ESM.xlsx-indiv_ext_-_HIV_care-Individual_-_HIV_care
Caption: kits through door-to-door distribution to all households in 38 rural Zimbabwean communities between September 20**1**  Additional file 1. Household questionnaire Zimbabwe
Genes (7): ATP5PF F2 F3 F5 F7 F8 HPX
